Paper: PMC11668624
Source: Rummagene, which extracts columns of genes from supplementary tables. Genes are given as human symbols even where the study used another organism, and not in the table's order.

Column: v1.xml-Table_1-Gene
Genes (8): ACTB, CD274, GATA6, IDO1, IL6, MT-CO2, SOCS3, TCEAL1
